Source: Rummagene, which extracts columns of genes from supplementary tables. Genes are given as human symbols even where the study used another organism, and not in the table's order.

Genes (7): ACTA2 CCL5 CCN2 CSF3 IL6 LIF PLAU
Column: 41420_2021_410_MOESM1_ESM.docx-2-Gene
Caption: αSMA as noted in our previous study8. The patients’ characteristics was in Supplementary Table **2**  Supplementary Tables

Paper: PMC7878926
